Source: Rummagene, which extracts columns of genes from supplementary tables. Genes are given as human symbols even where the study used another organism, and not in the table's order.

Genes (39): ADGRB1, ANGPT1, ANGPT2, ANGPTL1, ANGPTL4, CAV2, CAVIN1, CDK1, CNMD, CXCL1, CXCL8, EPHB4, FGF2, GREM1, HGF, HIF1A, MDK, MMP2, NOS3, NOTCH4, NOX4, NRP1, OLR1, PDGFA, PDGFRA, PDPN, PTGS1, S1PR1, SERPINF1, STAB1, TEK, TGFBR1, THBS1, TIMP2, TNFAIP2, TYMP, VCAM1, VEGFA, VEGFC
Column: 2045-3329-4-1.nxml--Gene_abbreviation
Caption: under investigation, 28 were significantly deregulated in PTSMT: 23 were down-deregulated and 5 (including CD3**1**)  Expression profile of angiogenesis-related genesANGPT1ANGPT2ANGPTL1ANGPTL4BAI1CAV2CDK1CXCL1EPHB4FGF2FGFR1/FLT2GREM1HGFHIF1AIL8LECT1MDKMMP2NOS3NOTCH4NOX4NRP1OLR1PDGFAPDGFRAPDPNPECAM1/CD31PTGS1PTRFS1PR1SERPINF1STAB1TEKTGFBR1THBS1TIMP2TNFAIP2TYMPVCAM1VEGFAVEGFCVEGFD/FIGFVEGFR1/FLT1VEGFR2/KDRVEGFR3/FLT4

Paper: PMC3896710
